Paper: PMC8403064
Source: Rummagene, which extracts columns of genes from supplementary tables. Genes are given as human symbols even where the study used another organism, and not in the table's order.

Column: DataSheet_1.xlsx-STabS8-Unnamed_3
Caption: included in our study, and eleven plasma samples were collected at different time points (**Supplementary Table 1**)  Click here for additional data file
Genes (43): ALB, BIRC3, BMP2, BST1, CA9, CCL11, CCL23, CCL24, CCL8, CD27, CD274, CRTAM, CTSL, CXCL10, EGF, FAP, FGF6, FGF9, FOLR2, FSTL1, FSTL3, GDF2, GDNF, GP6, HAPLN1, IFNL2, IL12B, IL17C, IL18R1, IL24, LEP, LGALS3, LIFR, MME, OLR1, PLXNB3, RGMB, S100A8, ST14, TFPI2, TIMP2, TNFSF13, TYMP

Column: DataSheet_1.xlsx-STabS9-Unnamed_3
Caption: included in our study, and eleven plasma samples were collected at different time points (**Supplementary Table 1**)  Click here for additional data file
Genes (32): ACAN, AGT, AMHR2, BMP2, BSG, CCL22, CD83, CDH4, CLSTN1, CRTAM, CXCL11, CXCL13, DKK4, DSC3, DSG2, FCER2, FCRL1, FGF17, GDF2, IL15RA, IL17F, IL24, IL33, IL36RN, NECTIN3, NRXN3, OLR1, PDCD1, TFPI, TLR4, TNFRSF9, TSLP

Column: DataSheet_1.xlsx-STabS10-Unnamed_3
Caption: included in our study, and eleven plasma samples were collected at different time points (**Supplementary Table 1**)  Click here for additional data file
Genes (52): ADAM17, ADGRG1, AMHR2, ANTXR2, BAMBI, BCL2L2, BDNF, CCL22, CD207, CD274, CD300C, CD320, CDNF, CREG1, CTSL, CXCL11, CXCL5, DSC3, DSG2, EGF, ERAP2, F3, FGF21, GDNF, HAVCR1, IL17F, IL3, IL33, IL36RN, JAML, LDLR, MERTK, MME, MMP10, MMP7, MST1, NRXN3, PDCD1, PDGFB, PLXND1, PTX3, S100A8, SCARB2, SERPINF1, SPP1, ST14, TFPI, TLR2, TNFRSF10D, TNFSF13, TSLP, XCL1
